Paper: PMC5037705
Gene lists read by software from the paper's tables and supplementary files (Rummagene). Names were converted to human gene symbols, whatever the organism studied; row order is not kept.

Column: ijms-17-01426.nxml--Unnamed_12
Caption: For drip loss, five candidate genes were identified on SSC 18 (Table 5 and **Table 6**)  “Top 25” significant SNPs identified for drip loss and potential candidate genes×AHCYL2SMOEXOC4LRGUKPTN
Genes (5): AHCYL2, LRGUK, PTN, EXOC4, SMO
